Paper: PMC7392692
Source: Rummagene, which extracts columns of genes from supplementary tables. Genes are given as human symbols even where the study used another organism, and not in the table's order.

Column: 13014_2020_1620_MOESM8_ESM.xls-SI_TABLE_1_edgelist_set4_05-SI_TABLE_3_edgelist_for_GNA_from_gene_set_4_and_probability_cutt-off_0_5
Caption: 0.5, which resulted in a network with 654 nodes and 10,777 edges (SI Table **3**)  Additional file 8: SI Table 3. Edgelist for GNA from gene set 4 and probability cut-off > 0.5
Genes (586): A4GALT ABCA2 ABCC3 ABRAXAS1 ABTB1 ABTB3 ACMSD ACSM2B ACSM3 ACSM5 ADAM19 ADAMTS1 ADAMTS9 ADAMTSL1 ADHFE1 ADM AEN AHRR AIF1L AJAP1 AKR1B15 AKR1C3 ALKBH7 ALOX5AP ALPK2 AMBP AMOT ANG ANGPTL4 ANKRD11 ANKRD52 ANLN ANO2 ANXA4 APOBEC3C ARID5B ARPC5L ARRDC3 ASAP3 ASCC3 ASF1B ASPM ATF3 ATP9A ATP9B AURKA AURKAIP1 BABAM2 BAIAP2L2 BBC3 BBOF1 BBS1 BBS12 BCKDHA BCL3 BCL6 BFSP1 BGLAP BLOC1S5 BLTP1 BMF BRI3BP BRIX1 BTBD16 BTG4 BUB1B C11orf24 C1orf56 C3 C5 C9orf40 CA12 CA2 CALCOCO1 CAMP CAPS CBLN3 CCBE1 CCDC137 CCDC146 CCDC191 CCN1 CCN5 CCNA2 CCNE1 CCNE2 CCNG2 CD24 CD82 CDC25C CDCA4 CDCA5 CDH6 CDKN1B CDKN1C CDKN2C CENPF CENPH CENPK CENPO CENPP CENPQ CFAP251 CFH CHAC1 CHST11 CHST9 CHSY1 CKS1B CLDN2 CLIC3 CLIC5 CNKSR3 COBLL1 COL8A1 COX17 CPAMD8 CPAP CREBRF CRIP2 CRTAM CTBS CTDSPL2 CTSH CTSO CYP1B1 CYP27C1 CYS1 D2HGDH DCLRE1B DDB2 DDIT3 DEFB1 DEPTOR DGKA DMBT1 DNAI7 DOCK11 DUSP10 DYNLT2B E2F1 E2F7 EAPP EBF1 ECHDC2 EDNRA EFHD1 EFHD2 EFNA1 EFNB3 EGR1 ELF3 EMP1 ENC1 ENG EPB41L4B EPG5 EPHA4 EPHX2 EPHX4 EPS15 ESPL1 ETNK1 ETV1 EXO1 FABP5 FAM111B FAM117B FAM167A FAM43A FANCM FANK1 FBN2 FBXO22 FES FGB FGFR1 FIGNL2 FILIP1L FJX1 FKBP5 FKBP7 FLNC FMR1 FNDC3A FOLR1 FRMD6 FXYD2 FYN GABARAPL1 GADD45A GBP2 GCNT1 GDF15 GFOD1 GINS3 GLIS1 GLIS2 GLT8D1 GLUL GLYATL1 GNG2 GPC1 GPRC5C GRAMD1C GRB14 GSDME GULP1 H1-10 H1-2 H2AC13 H2AC16 H2AC20 H2AC4 H3C8 H4C1 H4C11 H4C12 H4C6 H4C8 H4C9 HABP2 HASPIN HAUS7 HBP1 HCFC1R1 HERPUD1 HES4 HLA-DMB HLF HNRNPAB HS6ST1 HSP90AA1 HSPH1 HTR7 IDNK IER5 IFI30 IFIT2 IFITM1 IFT140 IGF2 IGFBP3 IL13RA1 IL13RA2 IL32 IMPA2 INHBA INPP5D IQCK IRAK1 IRF9 ISCA2 ISOC1 ITGA5 ITGB2 ITGB8 ITM2B JCAD JPH1 JUN KATNAL1 KBTBD11 KCNJ12 KCNJ18 KCNK3 KDM5B KDM7A KIF12 KIF15 KIF22 KIF23 KIF5B KLHDC9 KNL1 KNSTRN KPNA2 KRCC1 KRT13 KRT34 KRTAP19-5 LAD1 LAMB1 LAMB2 LARGE1 LEPR LEPROTL1 LETM1 LETM2 LHPP LIF LIFR LIMK1 LIMS2 LLGL2 LMBRD1 LMNTD2 LOC728392 LOXL4 LRRC24 LRRC4C LRRC73 LRRC75B LTBP3 LUM LYAR LYG2 LYSMD2 MAEA MAMLD1 MAP2K3 MAP3K14 MAPK6 MAST3 MAST4 MBD5 MBNL2 MCM10 MELK MEX3D MFAP5 MFSD2A MGAT3 MGAT4A MIA2 MICA MMP2 MPHOSPH6 MPP4 MPV17L2 MRAS MRS2 MSANTD3 MT1F MTFR2 MTHFR MTMR10 MYBL2 MYL9 NAB2 NAPG NAT8 NAV3 NCS1 NEIL1 NEMP1 NETO2 NEURL2 NFATC1 NFIL3 NGEF NINL NKAIN4 NLGN1 NLRP3 NOX5 NR1H4 NTMT1 NTN4 NUDT15 NUP50 NUP58 NUPR1 ODAD4 ODAPH ORC6 OSBPL3 OSBPL6 OSTM1 OTUB2 OTUD1 P2RY2 P4HTM PAPLN PAQR6 PARD6B PAX2 PCNA PDE2A PDS5B PER3 PFDN2 PGAM5 PGF PHC1 PHLPP2 PIK3C2B PJA1 PKMYT1 PLAAT2 PLAU PLCD4 PLD2 PLEKHA4 PLLP PLSCR4 PMAIP1 PNPLA7 PNRC1 POLA2 POLQ POLR3G PPARA PPIL3 PPT2 PRADC1 PRAG1 PRKD1 PRPS1 PRPS1L1 PRSS8 PSMD2 PSRC1 PTCHD4 PTGDS PTGFRN PTK2B PTP4A1 PTPN13 PTPRB PTPRM PURB RAB5IF RAD51C RARRES1 RBL1 RBM38 RBM47 RCAN1 RCOR2 REC8 RFC3 RGCC RGS4 RHOB RHOBTB1 RIMS2 RINL RNASE4 RND3 RPIA RPS6KA4 RRM2 RRP1 RTL5 RUMY1 RUMY4 S100A4 S1PR3 SAC3D1 SACK1D SALL2 SAMD11 SAT1 SATB1 SCARF1 SDC1 SDF2L1 SEMA4G SEMA5A SEMA6C SEMA7A SERINC2 SERPINA1 SERPINA6 SERPINB1 SERPINE1 SESN1 SGSH SH2D5 SH3BGRL3 SHC2 SHCBP1 SIDT2 SIRPA SKA3 SKAP2 SLC12A4 SLC16A4 SLC17A1 SLC17A3 SLC19A1 SLC25A15 SLC35G2 SLC3A1 SLC47A2 SLC4A4 SLC6A6 SLC6A9 SLC7A2 SLC7A5 SLCO4C1 SLPI SMAD2 SMAD6 SMARCD3 SMIM10 SMIM13 SMIM14 SNAI1 SNAPC1 SNRNP40 SNX29 SOCS3 SOWAHD SPACA9 SPDL1 SPOCD1 SPON2 SPP1 SPTLC3 SRPK1 SRPRB STIP1 TAF13 TAMALIN TEDC1 TEKT2 TENT5B TESC TGM2 THRA TIE1 TIGAR TIMD4 TIMM23 TIMP2 TKFC TLE2 TMEM42 TMEM80 TMEM95 TNFRSF10A TNFRSF11B TNFRSF21 TNFRSF9 TNFSF10 TNFSF9 TNS3 TOM1 TOMM40L TOX2 TPBG TRAPPC6A TRIAP1 TRIB1 TRIM4 TRIM59 TRPM2 TSC22D3 TTC21A TUBB2A TUBB6 TUBG1 UACA UBE2S UBE2T UBXN2B UCK2 UGT2B10 UGT2B11 UGT2B7 UNC5CL USP13 UTRN VASN VAV3 VMA22 WBP1L WDR62 XRCC3 XRN1 YPEL3 ZDHHC14 ZFAND5 ZMYND19 ZNF112 ZNF160 ZNF251 ZNF33B ZNF358 ZNF436 ZNF652 ZNF766 ZNF862 ZWINT

Column: 13014_2020_1620_MOESM8_ESM.xls-SI_TABLE_1_edgelist_set4_05-Unnamed_1
Caption: 0.5, which resulted in a network with 654 nodes and 10,777 edges (SI Table **3**)  Additional file 8: SI Table 3. Edgelist for GNA from gene set 4 and probability cut-off > 0.5
Genes (594): A4GALT ABCA2 ABCC3 ABRAXAS1 ABTB3 ACMSD ACSM2B ACSM5 ADAM19 ADAMTS1 ADAMTS9 ADAMTSL1 ADM AEN AFF1 AHNAK AHRR AIF1L AJAP1 AKR1B15 AKR1C3 ALDH3B1 ALKBH7 ALOX5AP ALPK2 AMACR AMBP AMOT ANG ANGPTL4 ANKRD11 ANKRD52 ANLN ANO2 ANXA4 APOBEC3C ARID5B ARRDC3 ASCC3 ASF1B ASPM ATF3 ATP9A ATP9B AURKA AURKAIP1 BABAM2 BAIAP2 BAX BBC3 BBOF1 BBS1 BBS12 BCKDHA BCL3 BCL6 BGLAP BLOC1S5 BLTP1 BMF BRI3BP BTBD16 BTG4 BUB1B C11orf24 C1orf56 C3 C3orf52 C5 C9orf40 CA12 CA2 CALCOCO1 CAMP CAPS CBLB CBLN3 CCBE1 CCDC137 CCDC146 CCDC191 CCN1 CCNA2 CCNE1 CCNE2 CCNG2 CD24 CD82 CDC25C CDCA4 CDH6 CDKN2C CENPF CENPH CENPK CENPO CENPP CENPQ CEP95 CFAP251 CFH CHAC1 CHAC2 CHST11 CHST9 CHSY1 CKS1B CLDN2 CLIC3 CLIC5 CNKSR3 COBLL1 COL8A1 COPS2 COX17 CPAMD8 CPAP CREBRF CRIP2 CRTAM CTBS CTDSPL2 CTSH CTSO CYP1B1 CYP27C1 CYS1 D2HGDH DCLRE1B DDAH2 DDB2 DDIT3 DEFB1 DEPTOR DGKA DLL1 DMBT1 DNAI7 DOCK11 DPP4 DPYD DUSP10 DYNLT2B E2F1 E2F7 EAPP EBF1 ECHDC2 EDNRA EFHD1 EFHD2 EFNA1 EFNB3 EGR1 ELF3 EMP1 ENC1 ENG EPB41L4B EPG5 EPHA4 EPHX2 EPHX4 EPS15 ESPL1 ETNK1 ETV1 EXO1 FAM111B FAM117B FAM167A FAM43A FANCM FANK1 FBN2 FBXO22 FES FGB FGFR1 FIGNL2 FILIP1L FJX1 FKBP5 FKBP7 FLNC FMR1 FOLR1 FRMD6 FXYD2 FYN GABARAPL1 GABBR2 GADD45A GBP2 GCNT1 GDF15 GFOD1 GINS3 GLIS1 GLIS2 GLT8D2 GLUL GLYATL1 GNG2 GPC1 GPRC5C GRAMD1C GRB14 GSDME GULP1 H1-10 H1-2 H2AC13 H2AC16 H2AC20 H2AC4 H3C8 H4C1 H4C11 H4C12 H4C6 H4C9 HASPIN HAUS7 HBP1 HCFC1R1 HERPUD1 HES4 HLA-DMB HLF HMGB3 HNRNPAB HS6ST1 HSP90AA1 HTR7 IER5 IFI30 IFIT2 IFITM1 IGF2 IGFBP3 IGFBP7 IL13RA1 IL13RA2 IL32 ING4 INHBA INPP5D IQCK IRAK1 IRF7 IRF9 ISCA2 ISOC1 ITGA5 ITGB2 ITGB4 ITGB8 ITM2B JCAD JPH1 JUN JUP KATNAL1 KBTBD11 KCNJ12 KCNJ18 KCNK3 KIF12 KIF15 KIF22 KIF23 KIF5B KITLG KIZ KLF9 KLHDC2 KLHDC9 KNL1 KNSTRN KRCC1 KRT13 KRT34 KRTAP19-5 LAD1 LARGE1 LEPR LEPROTL1 LETM2 LHPP LIF LIFR LIMK1 LIMS2 LLGL2 LMBRD1 LMNTD2 LOXL4 LPAR6 LRRC24 LRRC4C LRRC73 LRRC75B LUM LYAR LYG2 LYRM9 LYSMD2 MAD2L1 MAEA MAMLD1 MAP2K3 MAP3K14 MAPK6 MAST3 MAST4 MBD5 MBNL2 MCM10 MELK MEX3D MFAP5 MFSD2A MGAT3 MGAT4A MIA2 MICA MPHOSPH6 MPP4 MPV17L2 MRAS MRS2 MSANTD3 MT1F MTFR2 MTHFR MTMR10 MYBL1 MYBL2 MYL9 NAB2 NAPG NAT8 NAV3 NCAPD3 NCS1 NDRG2 NEIL1 NEMP1 NETO2 NEURL2 NFATC1 NFIL3 NGEF NID2 NINL NKAIN4 NLGN1 NLRP3 NMRK1 NOX5 NR1H4 NTN4 NUDT15 NUP58 NUPR1 ODAD4 ODAPH ORC6 OSBPL3 OSBPL6 OSTM1 OTUB2 OTUD1 P2RY2 PAQR6 PARD6B PAX2 PCNA PDE2A PDS5B PDZK1 PER3 PFDN2 PGF PHC1 PHLPP2 PIK3C2B PJA1 PKMYT1 PLAAT2 PLCD4 PLD2 PLEKHA4 PLLP PLPP3 PLSCR4 PMAIP1 PMF1-BGLAP PNPLA7 POLA2 POLQ POLR3G PPARA PPIL3 PPT2 PRAG1 PROS1 PRPS1 PRPS1L1 PRSS8 PSMD2 PSRC1 PTCHD4 PTGDS PTGFRN PTK2B PTP4A1 PTPN13 PTPRB PTPRM PURB RAB24 RAD51C RANGAP1 RARRES1 RBL1 RBM38 RBM47 RCAN1 RCOR2 REC8 RELT RFC3 RGCC RGS4 RHOB RHOBTB1 RIMS2 RINL RNASE4 RND3 RNF5 RPIA RPS6KA4 RRM2 RRM2B RRP1 RTL5 RUMY1 RUMY4 S100A4 S1PR3 SAC3D1 SACK1D SALL1 SALL2 SAMD11 SAMTOR SAT1 SATB1 SCARF1 SDC1 SDF2L1 SEMA4G SEMA5A SEMA6C SEMA7A SERINC2 SERPINA1 SERPINA6 SERPINB1 SERPINE1 SESN1 SGSH SH2D5 SH3BGRL3 SHC2 SHCBP1 SIRPA SKA3 SKAP2 SLC12A4 SLC16A4 SLC17A1 SLC17A3 SLC25A15 SLC26A11 SLC27A1 SLC2A11 SLC35G2 SLC47A2 SLC4A4 SLC6A6 SLC6A9 SLC7A2 SLC7A5 SLCO4C1 SLPI SMAD2 SMAD6 SMARCD3 SMIM10 SMIM13 SMTN SNAI1 SNAPC1 SNRNP40 SOCS3 SORCS2 SOWAHD SPACA9 SPOCD1 SPON2 SPP1 SPTLC3 SRPK1 SSR3 STIP1 STON1 TAF13 TAMALIN TCF19 TEDC1 TEDC2 TEKT2 TENT5B TESC TGM2 THRA TIE1 TIGAR TIMD4 TIMM23 TIMP2 TKFC TLE2 TMEM42 TMEM80 TMEM95 TMT1A TNFRSF10A TNFRSF21 TNFRSF9 TNFSF10 TNFSF9 TNS2 TNS3 TOM1 TOMM40L TOX2 TPBG TRIAP1 TRIB1 TRIM4 TRPM2 TSC22D3 TTC21A TTF2 TUBB2A TUBB6 TUBG1 TXNIP UACA UBE2S UBE2T UBXN2B UCK2 UGT2B10 UGT2B7 UNC5CL USP13 UTRN VASN VAV3 VMA22 WBP1L WDR62 XRCC3 XRN1 YPEL2 YPEL3 ZDHHC14 ZFAND5 ZMYND19 ZNF112 ZNF160 ZNF251 ZNF33B ZNF358 ZNF436 ZNF652 ZNF766 ZNF862

Column: 13014_2020_1620_MOESM12_ESM.xls-SI_TABLE_2_qRT_PCR_validation-SI_TABLE_7_Correlation_test_of_1st-neighboors_of_CLIP2_using_qRT-PCR_data
Caption: < 0.1 when comparing their expression with that of CLIP2 after qRT-PCR (SI Table **7**)  Additional file 12: SI Table 7. Correlation test of 1st-neighboors of CLIP2 using qRT-PCR data
Genes (20): ADAM19 ANKRD52 AURKAIP1 COPS2 FBN2 GADD45A H1-10 ISCA2 ISOC1 KCNJ12 KCNJ18 LOXL4 MAEA NCS1 PPIL3 PPT2 RND3 RRM2 SCARF1 SMAD6

Column: 13014_2020_1620_MOESM10_ESM.xls-gene_names_2nd_neighbours_CLIP2-SI_Table_5_1st_and_2nd_neighborhood_genes_of_CLIP2_in_GNA_from_gene_set_4_and_edge-probability_cut-off_0_5
Caption: The final GAN was reconstructed from gene set 4 using an edge-probability cut-off of 0.**5**  Additional file 10: SI Table 5. 1st and 2nd neighborhood genes of CLIP2 in GNA from gene set 4 and edge-probability cut-off > 0.5
Genes (361): A4GALT ABTB3 ACMSD ACSM2B ACSM5 ADAM19 ADAMTS1 ADAMTS9 ADAMTSL1 AHRR AJAP1 AKR1B15 AMACR AMOT ANG ANGPTL4 ANKRD11 ANKRD52 ANLN ANO2 APOBEC3C ASF1B ASPM ATF3 ATP9A ATP9B AURKAIP1 BABAM2 BBC3 BBS1 BBS12 BCKDHA BCL3 BLOC1S5 BRIX1 BTG4 C11orf24 C1orf56 C3orf52 C5 C9orf40 CA2 CAMP CAPS CBLN3 CCBE1 CCDC137 CCN1 CCNG2 CD82 CDC25C CDCA4 CDKN2C CENPF CENPH CENPO CEP95 CFAP251 CFH CHAC1 CHST11 CHSY1 CKS1B CLIC3 CLIC5 CLIP2 COPS2 COX17 CRIP2 CRTAM CTBS CTDSPL2 CTSH CTSO CYP27C1 CYS1 DDIT3 DGKA DMBT1 DNAI7 DPYD DUSP10 E2F7 EAPP EBF1 ECHDC2 EDNRA EFHD1 EFHD2 EFNA1 EFNB3 EGR1 ELF3 EMP1 ENC1 ENG EPB41L4B EPG5 EPHA4 EPHX4 EPS15 ESPL1 ETNK1 ETV1 EXO1 FAM111B FAM167A FAM43A FANCM FBN2 FES FGB FIGNL2 FILIP1L FJX1 FMR1 FNDC3A FOLR1 FRMD6 FYN GADD45A GCNT1 GDF15 GFOD1 GLT8D1 GLUL GLYATL1 GNG2 GPC1 GPRC5C GSDME H1-10 H2AC13 H2AC20 H2AC4 H3C8 H4C1 H4C11 H4C12 H4C6 H4C8 H4C9 HABP2 HAUS7 HCFC1R1 HES4 HMGB3 HTR7 IER5 IFI30 IFIT2 IFITM1 IGF2 IL13RA1 IL13RA2 IL32 IMPA2 INHBA INPP5D ISCA2 ISOC1 ITGA5 ITGB2 JPH1 JUN JUP KATNAL1 KBTBD11 KCNJ12 KCNJ18 KCNK3 KDM7A KIF15 KIF22 KIF23 KIF5B KNSTRN KRCC1 KRT13 KRT34 LAD1 LARGE1 LEPR LEPROTL1 LETM2 LIF LIMK1 LIMS2 LOXL4 LRRC24 LRRC4C LRRC73 LUM LYAR LYSMD2 MAEA MAMLD1 MAP2K3 MAP3K14 MAPK6 MAST3 MAST4 MBD5 MEX3D MFSD2A MGAT4A MIA2 MICA MPP4 MRS2 MSANTD3 MT1F MTMR10 MYBL1 MYL9 NAB2 NAPG NAT8 NAV3 NCS1 NDRG2 NEIL1 NETO2 NFATC1 NFIL3 NINL NTN4 NUP50 NUP58 NUPR1 ODAD4 ODAPH OTUB2 OTUD1 PARD6B PDE2A PDS5B PER3 PFDN2 PGF PHLPP2 PJA1 PLAAT2 PLAU PLCD4 PLEKHA4 PLPP3 PMAIP1 PMF1-BGLAP PPIL3 PPT2 PRADC1 PRAG1 PRKD1 PRPS1L1 PRSS8 PSRC1 PTCHD4 PTP4A1 PTPN13 PTPRB PURB RCAN1 RFC3 RGCC RGS4 RHOB RHOBTB1 RIMS2 RINL RND3 RNF5 RRM2 RRM2B RRP1 RUMY1 RUMY4 S100A4 SALL2 SAMD11 SATB1 SCARF1 SEMA5A SEMA6C SEMA7A SERINC2 SERPINA1 SERPINA6 SERPINB1 SERPINE1 SESN1 SH2D5 SH3BGRL3 SIDT2 SIRPA SKA3 SKAP2 SLC17A1 SLC17A3 SLC35G2 SLC47A2 SLC4A4 SLC6A6 SLC6A9 SLCO4C1 SLPI SMAD2 SMAD6 SMIM10 SMIM13 SNAI1 SNAPC1 SNRNP40 SOCS3 SOWAHD SPACA9 SPDL1 SPOCD1 SPTLC3 SRPK1 SSR3 TEDC2 TEKT2 TGM2 TIE1 TIMM23 TKFC TMEM42 TMEM95 TNFRSF10A TNFSF9 TNS2 TNS3 TOM1 TOX2 TRIAP1 TRIB1 TRIM59 TRPM2 TTC21A TUBB2A TUBB6 UBE2T UBXN2B UCK2 UGT2B7 UNC5CL USP13 UTRN VASN VMA22 WBP1L XRCC3 XRN1 YPEL3 ZNF112 ZNF160 ZNF251 ZNF436 ZNF652 ZNF766

Column: 13014_2020_1620_MOESM9_ESM.xls-SI_TABLE_x_among100_rank2nbh-Unnamed_1
Caption: The final GAN was reconstructed from gene set **4**  Additional file 9: SI Table 4. Ranking of network genes according to summarized centrality measure (see MM)
Genes (98): ABTB3 AKR1B15 ANKRD11 APOBEC3C ASPM ATP9B BBC3 BTG4 CAPS CENPH CFAP251 CHSY1 CLIC5 CRIP2 CTDSPL2 DGKA DNAI7 EDNRA EFHD2 ENC1 EPHA4 EPHX4 ETNK1 FAM167A FES FGB FNDC3A GNG2 GPC1 H2AC4 H4C11 H4C12 H4C6 HES4 IER5 INHBA INPP5D ITGA5 ITGB2 JUN KATNAL1 KBTBD11 KCNJ12 KRT13 KRT34 LARGE1 LEPR LIF LIMK1 LRRC4C LUM LYSMD2 MAP3K14 MAST4 MEX3D MPP4 MYL9 NAPG NCS1 NETO2 NUP58 ODAD4 ODAPH PDE2A PER3 PFDN2 PLAAT2 PLAU PLCD4 PPT2 PRAG1 PRSS8 PTCHD4 RHOB RHOBTB1 RND3 S100A4 SALL2 SCARF1 SERINC2 SERPINE1 SH3BGRL3 SKA3 SLC6A9 SLPI SMAD2 SMAD6 SMIM13 SNAI1 SNAPC1 SOCS3 TGM2 TIE1 TMEM95 TNFSF9 UNC5CL USP13 ZNF652

Column: 13014_2020_1620_MOESM7_ESM.xls-SI_TABLE_2_probes_net_validatio-SI_TABLE_2_TagMan_probes_for_qRT-PCR_validation_of_1st-neigboors_of_CLIP2
Caption: a ViiA 7 Real Time PCR System in combination with the ViiA 7 Software v1.**2**  Additional file 7: SI Table 2. TagMan probes for qRT-PCR validation of 1st-neigboors of CLIP2
Genes (21): ADAM19 ANKRD52 AURKAIP1 CLIP2 COPS2 FBN2 GADD45A H1-10 ISCA2 ISOC1 KCNJ12 KCNJ18 LOXL4 MAEA NCS1 PPIL3 PPT2 RND3 RRM2 SCARF1 SMAD6
